Paper: PMC10864640
Source: Rummagene, which extracts columns of genes from supplementary tables. Genes are given as human symbols even where the study used another organism, and not in the table's order.

Column: Table3.XLSX-Hoja-Hg38_HGCN_name
Genes (23): ABCB10, C8orf34, FGF12, GARIN1A, GARS1, GLIS3, HAUS7, HEATR5A, KCNAB2, MACF1, MSN, NLRP1, OR1F1, POLA1, PPA1, PROS1, RANBP3L, SIGLEC15, SLC24A2, SPMIP2, TF, TPK1, YWHAQ
